Paper: PMC11850551
Gene lists read by software from the paper's tables and supplementary files (Rummagene). Names were converted to human gene symbols, whatever the organism studied; row order is not kept.

Column: 13402_2024_982_MOESM3_ESM.pdf-7-MARKER
Genes (32): ANPEP, CD14, CD19, CD2, CD22, CD24, CD27, CD28, CD33, CD34, CD36, CD38, CD4, CD40, CD44, CD5, CD6, CD7, CD9, CR1, CR2, DPP4, ENTPD1, FCER2, FUT4, ITGA2B, ITGB1, ITGB2, MME, PECAM1, SPN, TNFRSF8

Column: 13402_2024_982_MOESM3_ESM.pdf-8-CD45
Genes (36): B3GAT1, CD46, CD47, CD48, CD52, CD53, CD55, CD58, CD59, CD63, CD69, CD70, CD74, CD80, CD81, CD82, CD83, CD84, CD86, CEACAM8, FCGR1A, ICAM1, ICAM3, ITGA1, ITGA5, ITGA6, ITGAV, ITGB3, LILRA5, NCAM1, NT5E, PLAUR, SELE, SELL, SELP, TFRC

Column: 13402_2024_982_MOESM3_ESM.pdf-9-CD88
Genes (44): ACE, CD101, CD109, CD40LG, CD93, CD96, CD99, CDH5, CSF1R, CSF2RA, CSF2RB, CSF3R, CTLA4, FAS, FCAR, FLT3, ICAM2, IFNGR1, IL2RB, IL2RG, IL3RA, IL4R, IL6R, IL7R, IL9R, ITGAE, ITGB4, KIT, KLRD1, LAMP1, MCAM, NECTIN1, NECTIN2, PTPRJ, PVR, SDC1, SEMA4D, SEMA7A, SLAMF1, THBD, THY1, TNFRSF4, TNFRSF9, VCAM1

Column: 13402_2024_982_MOESM3_ESM.pdf-10-CD156c
Genes (35): ABCB1, ALCAM, CCR3, CCR5, CCR6, CCR7, CD163, CD164, CD180, CD200, CD200R1, CD207, CD209, CD226, CXCR1, CXCR3, CXCR4, ENPP3, FASLG, IGF1R, IGLL1, IL10RA, IL15RA, IL18R1, INSR, KLRB1, LY9, MRC1, SELPLG, SIGLEC1, SIGLEC5, SIRPB1, SIRPG, TSPAN7, VPREB1

Column: 13402_2024_982_MOESM3_ESM.pdf-11-CD244
Genes (42): ABCG2, ATP1B3, BST2, CD274, CD276, CDCP1, CDH1, CDH2, CLEC10A, CLEC4C, ERBB2, FCRL5, FGFR4, ICOS, ICOSLG, KLRK1, NCR1, NCR2, NCR3, NGFR, NRP1, PDCD1, PDCD1LG2, PTGDR2, SIGLEC7, SLAMF7, TLR10, TLR2, TLR4, TLR6, TNFRSF10A, TNFRSF10B, TNFRSF10C, TNFRSF12A, TNFRSF13B, TNFRSF13C, TNFRSF14, TNFSF10, TNFSF11, TNFSF13B, TNFSF14, TNFSF4
